Paper: PMC3893797
Gene lists read by software from the paper's tables and supplementary files (Rummagene). Names were converted to human gene symbols, whatever the organism studied; row order is not kept.

Column: bj4540501add.xls-Whole_dataset-Unnamed_2
Caption: Table S2
Genes (418): TFRC, MYBBP1A, GTF2I, HTT, EEF1B2, HNRNPH1, SPEN, IGF2BP3, CDC42EP1, NOC2L, SURF6, TNIK, RANBP2, CLTC, KHSRP, SCML2, ACBD3, AAK1, LIN28B, OGA, NUP160, MAGOH, PCBP2, RNPS1, NOTCH2, TP53BP1, CSTF3, NDRG1, XRCC6, ZNF687, TCOF1, HSPA1A, SCAF4, TJAP1, ARGLU1, LSM14A, BANF1, RAD23B, ARPP19, JPT1, TOP2A, SERBP1, EIF3C, ENO1, MAP1S, CTTN, HEXD, RPLP0, TPD52, COIL, MCM2, SYK, USP47, HUWE1, NOP2, GIT1, GTPBP1, NUMA1, OSBPL3, U2AF2, RBM14, NCOR1, CTNNA1, HNRNPU, DYRK1A, C2CD3, SF1, PATL1, PEA15, SLC35H1, MCM3, YAP1, SCAMP3, NOLC1, LYN, TRA2B, TUBA1B, MYEF2, PNISR, DAXX, UBN2, NIPBL, HSPD1, SKIC2, KIF1A, CDK13, PEAK1, TUBB, SNTB2, PTPN11, PTGES3, RPRD1B, DDX42, SYAP1, RBM15B, STMN1, MTFR1L, TOM1L1, NUFIP2, TERF2, CLPB, EIF4G2, HNRNPA1, ZNF638, SIRT1, NONO, BRD3, CIC, DMAP1, INSR, RBM12B, TFAP4, UTRN, PRCC, KRI1, KIF23, DDR1, PABPC1, PTPRA, ELAVL1, CRTC3, ALS2, EIF3G, NHERF1, FIP1L1, CDK2, NACA, AKT1S1, MELK, RCAN1, GFPT1, RPLP2, BRAF, EIF2A, PGRMC1, PXN, NUCKS1, BZW2, PTDSS2, PPIL4, SPAG9, CHAF1B, RBM10, COPB2, CHAMP1, ZRANB2, DYNC1I2, EIF4ENIF1, TELO2, RSRC2, CNOT12, CDK12, TCEA1, SNIP1, SNX9, MPZL1, HNRNPK, BRD4, RALY, PRPSAP2, MARK2, FMNL2, RPRD2, ADD3, ATXN2L, CTNNB1, PRKAR2A, BAZ1B, CANX, HACD3, CARHSP1, MFAP1, RELCH, TERF2IP, PHRF1, SRRM1, DDX55, TLE3, BAIAP2, PRR12, DKC1, SON, CLASP2, USP39, SSRP1, NIBAN2, WRAP53, KHDRBS1, CRTC2, HDGF, YBX1, ACTB, AMPD2, HSP90AB1, IGF2BP2, NCK1, CREBBP, DDB2, MEPCE, NUDT1, HMGCS1, CDK17, MYL9, TOR1AIP1, ADD1, DDR2, MCM6, BAIAP2L1, MLF2, CASKIN2, RFC1, MED1, INPPL1, RPS3, DPYSL3, AAAS, PIK3C2A, NUCLEOLIN, SRSF6, TBC1D15, ATP13A1, FNBP4, HCFC1, ARHGEF6, CDK16, G3BP2, MKI67, AK2, FOXK1, POLDIP3, SRSF1, RANGAP1, TRAP1, WDR62, AGFG1, SPTBN1, GTF2E1, HIPK3, LARP1, NCOA2, ZC3H13, PAGR1, STUB1, SHC1, EPRS1, SENP3, GPALPP1, WAC, YTHDC1, ANAPC1, DBN1, CAAP1, SF3B1, MYH9, DDX3X, G3BP1, SCRIB, PYGL, PGM1, PIN4, NUP153, DYRK2, CEP170, TPR, PFDN6, NAP1L1, SRRT, BRD8, SRSF9, MAPK3, TRRAP, ARHGAP1, ATF2, WDR75, CRKL, HNRNPD, RSL1D1, RREB1, PTPN12, GTF3C2, PSMA2, RBM15, PTTG2, LPP, PRPF31, PNN, RPS6KB1, FASN, PPP1R10, NCAPD3, C9orf78, RPLP1, TPI1, VIM, MARCKSL1, PKP3, PRP4K, SEC31A, SNRNP70, TFPT, SF3B6, KLC4, NCAPH2, HIPK2, FAM117B, PDCD4, MAPK14, ACLY, ACIN1, TTLL12, ELMO2, PI4KB, CCDC86, CENPV, EEF1D, NKAP, TUBGCP3, TRAFD1, MYH10, WASL, MIA2, SCAF1, LDHB, CDK1, EIF4EBP1, TP53, SRRM2, EDC4, USP24, ITSN1, PDS5B, RAVER1, CDK5, USP10, STIM1, CLASRP, SUPT5H, OTUD5, SMC4, GSK3B, PCBP1, PRKAR1A, SMARCC2, ZC3H18, CLNS1A, MSH6, VPS8, IRS2, CDC23, RANBP1, LIMA1, RRM2, MAP1B, SDCBP, PSMC3, TRIM28, ANKS1A, ILF3, PGK1, ATP1A1, RPL14, PPP6R3, TNRC18, TMPO, PELP1, PPP1R12A, TBC1D4, PKN2, CKB, GDI2, NAPRT, KCTD12, THRAP3, MORC2, DYNC1LI1, NOP58, C1orf35, KLC2, PPAN, EIF3B, WAPL, SMARCA5, ABCF1, SMN1, TOP2B, NEFM, SSB, TUBA1A, PDPK1, ZNF318, PPIG, EIF4G1, CDYL, MTA1, PLCL2, JUN, VRK3, SPTAN1, MAP4, RBM39, BCL11A, MDC1, EPS15L1, MTMR12, UBAP2L, CCDC88A, LCP1, DNAJC5, BCLAF1, POLR2A, GIGYF2, PSAT1, MAP4K4, ANKRD39, DNAJB6, HIRIP3, SRSF2, RBMX

Column: bj4540501add.xls-Replicate_1-Unnamed_2
Caption: Table S2
Genes (350): NAP1L1, SCML2, PI4KB, DAXX, TOP2A, CRTC3, PHRF1, FIP1L1, MYBBP1A, DPYSL3, RNPS1, ARHGEF6, DNAJB6, EPRS1, SRRM2, PPP1R10, NCAPH2, TELO2, ATXN2L, MDC1, XRCC6, TRIM28, HSPD1, RCAN1, RPRD2, INSR, ATF2, CRTC2, MYEF2, PKN2, SERBP1, CDK5, HACD3, SCRIB, KRI1, UTRN, NUFIP2, MCM2, NOP2, HIRIP3, TLE3, PFDN6, STUB1, SYAP1, RPL14, RBM39, MPZL1, SRRM1, DYRK1A, C1orf35, ITSN1, SCAF4, RALY, AAK1, TUBB, BRD8, IGF2BP3, SNRNP70, NCOA2, RPS6KB1, SRSF2, TTLL12, LDHB, NIPBL, SNTB2, PRCC, HEXD, MFAP1, AAAS, HUWE1, ADD1, JPT1, NCAPD3, CDK13, ACIN1, GSK3B, CREBBP, TERF2, BANF1, CRKL, EIF3G, SPTBN1, EIF4EBP1, AGFG1, TPR, CIC, USP24, TUBA1B, CTNNB1, PSMC3, MARK2, GFPT1, KIF23, PTPRA, MCM3, HSP90AB1, ANKRD39, SSRP1, EEF1D, MYH10, DDX55, SCAMP3, SRSF6, NHERF1, RBM15B, AMPD2, LCP1, EPS15L1, WAC, DNAJC5, SPAG9, TOP2B, MLF2, PIK3C2A, SRSF9, MCM6, ACTB, RBMX, SF1, DDR2, CANX, SMC4, VRK3, ZC3H13, TPI1, MAGOH, PLCL2, ACBD3, IRS2, YBX1, SPEN, MAP1S, INPPL1, NDRG1, PELP1, ZRANB2, SMARCA5, G3BP1, BCLAF1, USP47, ARHGAP1, ANAPC1, FMNL2, NAPRT, NOC2L, IGF2BP2, SIRT1, EIF3B, WRAP53, DKC1, MEPCE, SRRT, SUPT5H, TNIK, MSH6, PSAT1, RAVER1, PAGR1, GTF2E1, DDX42, PCBP2, CARHSP1, TBC1D4, UBAP2L, BRD4, SCAF1, GDI2, PPAN, CHAMP1, U2AF2, MAPK3, RBM15, TFRC, CTNNA1, G3BP2, DYNC1LI1, TERF2IP, SYK, CCDC88A, YTHDC1, PABPC1, MIA2, DMAP1, MAP1B, TP53BP1, SF3B6, NUDT1, LIN28B, TBC1D15, RBM10, TCEA1, ATP1A1, MARCKSL1, BAZ1B, LIMA1, GTF2I, AKT1S1, PEA15, BRD3, AK2, MTFR1L, SURF6, WAPL, KCTD12, CNOT12, EIF4G2, RANBP2, SNIP1, OTUD5, EDC4, RPS3, MTMR12, FAM117B, TNRC18, RPLP2, PRP4K, HCFC1, NEFM, HNRNPD, USP10, BAIAP2, HDGF, CTTN, CDK1, KLC4, RBM14, MYL9, NUCKS1, WASL, PTGES3, PPIG, POLDIP3, ELMO2, ABCF1, CDK2, ATP13A1, SDCBP, SEC31A, HNRNPH1, ARPP19, TMPO, SKIC2, SHC1, ACLY, NCOR1, MKI67, PRKAR2A, USP39, NCK1, LPP, FASN, EIF2A, CDK12, EIF4ENIF1, CLASP2, BAIAP2L1, TRA2B, SON, CSTF3, KIF1A, CHAF1B, EIF4G1, MAP4, ARGLU1, SPTAN1, RAD23B, C2CD3, BZW2, HIPK3, PTTG2, NKAP, GIGYF2, DBN1, KHDRBS1, HTT, CLNS1A, ELAVL1, YAP1, KLC2, PTDSS2, BCL11A, CASKIN2, HNRNPK, C9orf78, RANBP1, ALS2, STIM1, PCBP1, PGRMC1, TFPT, PYGL, SENP3, SMN1, MELK, TCOF1, COIL, BRAF, PNN, RANGAP1, CDC42EP1, RSRC2, WDR62, DDR1, PPP1R12A, NONO, SSB, UBN2, TUBA1A, TUBGCP3, EIF3C, THRAP3, MTA1, SMARCC2, RREB1, NUMA1, DYNC1I2, ENO1, PEAK1, MAPK14, CDK16, MAP4K4, EEF1B2, PGK1, STMN1, PRR12, PSMA2, NOLC1, PPP6R3, PRPSAP2, FNBP4, PTPN11, ZNF638, RPLP1, NACA, LARP1, HMGCS1, SNX9, WDR75, RSL1D1, CLASRP, CCDC86, PGM1, NOTCH2, HIPK2, PIN4, HSPA1A, TRAP1, JUN, CEP170, CLTC

Column: bj4540501add.xls-Replicate_2-Unnamed_2
Caption: Table S2
Genes (290): SENP3, EIF4G2, BRAF, ADD3, TP53, RPS3, OGA, KLC4, DDX42, ACIN1, ABCF1, CENPV, PRPSAP2, SRRM2, PXN, SRSF2, MTFR1L, EEF1D, MEPCE, HNRNPU, EIF3C, CHAF1B, NACA, TBC1D4, TRIM28, GPALPP1, TELO2, FIP1L1, MAP4, PTTG2, GTPBP1, TRRAP, YAP1, DBN1, MYBBP1A, NCOR1, HCFC1, NUFIP2, RFC1, TUBA1B, NOP2, ATP1A1, CRKL, DYRK2, ATXN2L, SLC35H1, DYNC1LI1, NCAPH2, SNTB2, MDC1, ATF2, OSBPL3, NDRG1, SPTBN1, VPS8, CREBBP, HIPK2, TPI1, TOR1AIP1, BRD8, DDR1, TP53BP1, JUN, PTDSS2, RSL1D1, SURF6, IGF2BP2, EIF3G, PPAN, HNRNPD, GFPT1, ANKS1A, SCAMP3, SPEN, UBN2, ZRANB2, GTF2I, TOP2A, DDB2, CLPB, XRCC6, NUP153, PPIG, CDK12, NUMA1, RBMX, PEA15, HTT, NIBAN2, RNPS1, ANKRD39, NKAP, WRAP53, PEAK1, GIT1, WDR62, HACD3, CDK17, RPS6KB1, HIPK3, DYRK1A, HUWE1, MKI67, TERF2, KHSRP, CDC23, POLR2A, NOP58, GTF3C2, RCAN1, TERF2IP, MIA2, MFAP1, ARHGAP1, RBM10, VIM, PTPN11, LYN, CANX, WAPL, NEFM, TOP2B, EPS15L1, ALS2, NIPBL, DDR2, PGM1, KLC2, PDCD4, SUPT5H, CTTN, MARK2, EIF4EBP1, SON, RAVER1, KHDRBS1, TCOF1, RPRD2, TFPT, BCL11A, SRSF9, CCDC88A, YTHDC1, BCLAF1, ITSN1, USP10, SCRIB, FNBP4, MYH9, ELMO2, TUBA1A, MAP1S, KCTD12, HNRNPK, RBM14, NHERF1, PTGES3, CARHSP1, CLTC, MAPK14, RRM2, PRPF31, EIF4G1, LSM14A, THRAP3, ZNF687, PRKAR1A, SYAP1, C9orf78, RBM15, PNISR, SSB, SKIC2, COPB2, DKC1, ZNF318, FOXK1, CCDC86, PATL1, ZC3H18, PCBP1, PGK1, PSAT1, DDX3X, PGRMC1, MED1, RBM39, SNIP1, CEP170, SHC1, TMPO, TNRC18, KIF23, SRRT, SMC4, NUDT1, WASL, RANBP1, LARP1, RELCH, CSTF3, PRP4K, STUB1, ZNF638, PAGR1, MSH6, HEXD, TJAP1, CDK1, U2AF2, PIK3C2A, RBM12B, MAP1B, TPR, IRS2, NUP160, HNRNPH1, CLASP2, BZW2, SRSF1, EIF4ENIF1, CHAMP1, PPIL4, SMARCA5, CTNNA1, C1orf35, TRA2B, TRAFD1, TTLL12, BRD4, CNOT12, EIF3B, PDPK1, RPLP2, MORC2, NAP1L1, ARGLU1, MCM2, CLNS1A, NCAPD3, TFAP4, PPP1R12A, PDS5B, CDYL, SRRM1, TCEA1, COIL, PABPC1, EEF1B2, CAAP1, RPRD1B, DYNC1I2, G3BP2, TUBB, ZC3H13, EPRS1, DAXX, HNRNPA1, SMN1, PI4KB, OTUD5, SF3B1, ILF3, PPP1R10, MCM6, TOM1L1, LIMA1, FASN, NUCLEOLIN, RALY, PIN4, SRSF6, G3BP1, CKB, AAAS, GSK3B, TPD52, MYEF2, MLF2, NUCKS1, RPLP0, KRI1, DMAP1, HIRIP3, USP47, HSPA1A, STMN1, SSRP1, PTPN12, RPLP1
